Paper: PMC13618227
Gene lists read by software from the paper's tables and supplementary files (Rummagene). Names were converted to human gene symbols, whatever the organism studied; row order is not kept.

Column: v1.xml-Table_1-Target_Protein
Genes (6): GPX4, ACSL4, SLC7A11, DHODH, TFRC, NCOA4

Column: v1.xml-Table_1-Key_Modification_Sites_Enzymes
Genes (18): OTUD4, USP22, STUB1, YOD1, ATM, OTUB1, NMT2, USP5, KLHL8, SOCS6, OGT, SENP1, USP29, RNF5, WWP1, TNFAIP3, NAT10, NEDD4L

Column: v1.xml-Table_2-Mediating_factors
Genes (8): RARS1, UCHL1, PRMT5, OTUD1, TRIM34, USP15, PAN2, TRIM21
